Paper: PMC12882240
Gene lists read by software from the paper's tables and supplementary files (Rummagene). Names were converted to human gene symbols, whatever the organism studied; row order is not kept.

Column: 12917_2025_5241_MOESM1_ESM.xls-Intro-Unnamed_1
Genes (16): RPL13A SDHA A2ML1 COX4I1 PTPRN SSR3 HPGD ACTB PPIB SLCO2A1 CST3 SRP14 RPL4 GAPDH PTGES IL1B

Column: 12917_2025_5241_MOESM2_ESM.xls-Intro-Unnamed_1
Genes (16): A2ML1 SDHA RPL4 PTPRN IL1B SSR3 RPL13A PGK1 PPIB HPGD SLCO2A1 YWHAE SRP14 COX4I1 CDC42 PTGES

Column: 12917_2025_5241_MOESM3_ESM.xls-Intro-Unnamed_1
Genes (16): CDC42 SRP14 RPL13A PTPRN SLCO2A1 IL1B CST3 A2ML1 COX4I1 ACTB RPL4 SSR3 PTGES HPGD SDHA PPIB

Column: 12917_2025_5241_MOESM4_ESM.docx-0-Gene
Genes (17): PTGES CST3 CDC42 COX4I1 SDHA PGK1 A2ML1 RPL4 PTPRN YWHAE RPL13A GAPDH SSR3 SRP14 PPIB B2M ACTB
